Paper: PMC12783296
Source: Rummagene, which extracts columns of genes from supplementary tables. Genes are given as human symbols even where the study used another organism, and not in the table's order.

Column: 41598_2025_Article_30431.nxml-Table_1-Feature
Genes (12): GPLD1 SLC17A2 APOF OTC MASP2 APOM ABCG8 HAO2 BCHE HAO1 FETUB DIO1
